Gene lists read by software from the paper's tables and supplementary files (Rummagene). Names were converted to human gene symbols, whatever the organism studied; row order is not kept.

Genes (218): ACVR1 ADAM19 ADAMTS1 ADAP2 ADM AHI1 AKAP6 ALDH1A2 ALPK3 APELA ARID1A ATG7 ATM AXIN2 BASP1 BAZ1B BBS4 BBS5 BBS7 BCOR BMP4 BORCS8 CACYBP CASP3 CASP8 CBY1 CCDC39 CCDC40 CDC42 CDK1 CHD7 CITED2 CRELD1 CRIP1 CRIPTO CSRP3 CTNNB1 DAND5 DHRS3 DICER1 DIPK2A DNAAF1 DNAAF19 DUSP6 DVL1 DVL3 ECE1 ECE2 EFNA1 EFNB2 ENG EPHB4 ERBB2 ERBB3 ERBB4 FGF12 FGFR1 FGFRL1 FHL2 FOXC1 FOXC2 FOXF1 FOXL1 FOXN4 FOXP1 FRS2 GAA GAB1 GATA4 GJA5 GJC1 GLI2 GLI3 GREM1 HAND1 HAND2 HAS2 HDAC2 HDAC5 HDAC9 HEG1 HEY2 HHEX IFT122 IFT172 IFT88 IHH IRX4 ISL1 ITGA4 ITGB1 KCNJ8 KIF3A LEFTY1 LRP6 LRRC10 LUZP1 MAP2K5 MB MEF2A MEF2C MEF2D MEGF8 MESP1 MICAL2 MIXL1 MOSPD3 MRTFB MTERF4 MYH10 MYH7 MYLK2 MYLK3 MYOCD NACA NCOR2 NEBL NEXN NF1 NFATC1 NFATC4 NIPBL NKX2-5 NKX2-6 NPHP3 NRP2 NSD2 OBSL1 OSR1 OXTR PBRM1 PDGFB PDGFRA PITX2 PKD1 PKD2 PKP2 POU5F1 POU6F1 PPARA PPARG PPP1R13L PRKAR1A PRKDC PROX1 PSEN1 PTCD2 PTCH1 RAMP2 RARA RB1CC1 RBM20 RBPJ REST RNLS RPGRIP1L RPS6KA2 RTN4 RXRB SALL1 SCN5A SCUBE1 SCX SETD2 SETDB2 SFRP2 SGCD SGCG SGCZ SH3PXD2B SHC1 SHH SHOX2 SIK1 SLC8A1 SLC9A1 SMAD1 SMAD2 SMAD3 SMAD4 SMAD7 SMO SNAI1 SNAI2 SOD2 SOX11 SOX17 SOX18 SOX4 SOX6 SOX9 SPARC SRF SRI STIL TBX1 TBX18 TBX2 TBX20 TBXT TCF25 TEAD1 TEAD2 TGFBR1 TGFBR3 THBS1 TNNI1 TNNT2 TP73 TPM1 TRIP11 TTN TWIST1 VEGFA WT1 XIRP2 ZFPM2 ZIC3
Column: oncotarget-08-27812-s002.docx-0-Gene
Caption: TAPVR associated Genes containing 221 human cardiac development related genes from gene ontology (GO) (**Supplementary Table 4**)

Genes (14): CD80 CLCNKB CTNNA3 DIDO1 DNAAF3 FNIP1 HLTF KIF23 MELK NEDD4L OAZ3 PDE3A TBCE TEP1
Column: oncotarget-08-27812.nxml--Gene_Symbol
Caption: impacts in Part I or Part II variants were predicted from tools including SIFT, Polyphen**2**  14 genes of Category II and Category III genes by ToppGene p < 0.05HLTFCTNNA3CD80DNAAF3NEDD4LMELKTBCEFNIP1OAZ3TEP1PDE3ADIDO1CLCNKBKIF23

Genes (63): ABCA10 ACBD4 AOC1 ATF7IP2 C1orf54 C20orf141 CD1E CD80 CDH17 CDK15 CEP126 CEP250 CFAP96 CLCNKB COL6A6 CTBS CTNNA3 CYREN CYSLTR2 DHX38 DIDO1 DNAAF3 DNAI3 ERN2 FASTKD1 FNIP1 GABRP HHLA2 HLTF HMMR IFFO1 IL22RA2 KCTD3 KIF23 KRTAP13-4 LRRC36 LRRC70 MELK NEDD4L OAZ3 OR2T2 OR5L2 PARS2 PCDHA7 PDE3A POLR3GL PRSS16 SEMA5B SLC22A12 SLC25A52 SNTG2 SRGAP2B SYNGR2 TAS2R39 TBCE TDRD12 TEP1 TMEM239 TMEM260 TRIM49B USP45 WNK4 XTBD1
Column: oncotarget-08-27812-s003.docx-0-Gene_symbol
Caption: variants, remaining variants were mainly referring to 62 LOF variants with MAF < 0.1% (**Supplementary Table 6**)

Paper: PMC5438610
